Gene lists read by software from the paper's tables and supplementary files (Rummagene). Names were converted to human gene symbols, whatever the organism studied; row order is not kept.

Genes (6): TP53 AKT3 ESR1 GAPDH PTEN ERBB3
Column: JCLA-35-e23952-s001.docx-0-AC016405_3
Caption: further analyzed based on the 2–ΔΔCt approach.18 The primer sequences were described in Table **S1**  Table S1‐2  Click here for additional data file

Paper: PMC8418490
